Paper: PMC13471568
Gene lists read by software from the paper's tables and supplementary files (Rummagene). Names were converted to human gene symbols, whatever the organism studied; row order is not kept.

Column: 10194_2026_2412_MOESM1_ESM.xlsx-S15_sQTL-eQTL-Unnamed_2
Genes (198): ABCA7 ACP5 ACTN4 ADGRE1 ADGRE2 ADGRE3 ALDH16A1 AP2A1 AP2S1 ARHGAP45 ARHGEF1 ARRDC2 ATF5 AZU1 B3GNT8 B9D2 BABAM1 BCKDHA BCL3 BORCS8 BSG C19orf33 C19orf38 C19orf47 CA11 CAPS CARD8 CCDC124 CCDC159 CCDC9 CD22 CD33 CD37 CDC34 CEACAM1 CEACAM21 CEACAM3 CEACAM4 CERS4 CFD CLC CNN2 CNOT3 COLGALT1 COPE DENND1C DHX34 DMAC2 DNASE2 DPP9 EIF3G EIF3K ELL ELOF1 EML2 EPS15L1 ERCC1 FAM174C FCAR FCER2 FCGRT FFAR2 FPR1 FPR2 FUZ FXYD5 GCDH GIPC1 GMIP GPATCH1 GPR108 GRAMD1A GTF2F1 HDGFL2 HSH2D HSPBP1 ICAM3 IGFLR1 IL12RB1 INSL3 IRF3 ISOC2 JAK3 KIR2DL1 KIR2DL3 KIR2DL4 KIR2DS4 KIR3DL1 KLF1 KMT2B LAIR2 LENG8 LIG1 LILRA1 LILRA2 LILRA5 LILRB1 LILRB2 LILRB3 LILRB4 LIN7B LPAR2 LSM14A LTBP4 LYL1 MAN2B1 MAP3K10 MAST3 MAU2 MCEMP1 MCOLN1 MEF2B MFSD12 MIER2 MOB3A MYO9B NCLN NCR1 NDUFA3 NDUFA7 NECTIN2 NIBAN3 NLRP12 NOSIP OSCAR PEX11G PKN1 PLAUR PLD3 PLIN5 PNKP PNPLA6 POLRMT PPP1R12C PRAM1 PRKCSH PRKD2 PSMD8 R3HDM4 RAB8A RASGRP4 RCN3 REXO1 RFXANK RNF126 RPS9 RUVBL2 SBNO2 SERTAD3 SH2D3A SHKBP1 SIGLEC10 SIGLEC14 SIGLEC5 SIGLEC9 SLC1A5 SMIM7 SPINT2 SSBP4 STX10 STXBP2 SUPT5H TBC1D17 TBCB TEKTIP1 TFPT TLE5 TMC4 TMEM150B TMEM259 TMEM91 TMPRSS9 TRAPPC5 TRMT1 TYROBP U2AF1L4 USF2 VASP VAV1 VRK3 VSTM1 XAB2 XRCC1 YJU2 YJU2B ZC3H4 ZNF160 ZNF211 ZNF254 ZNF266 ZNF331 ZNF431 ZNF506 ZNF544 ZNF552 ZNF600 ZNF700 ZNF761
